Paper: PMC11346458
Gene lists read by software from the paper's tables and supplementary files (Rummagene). Names were converted to human gene symbols, whatever the organism studied; row order is not kept.

Column: BCJ-481-923.nxml-Table_1-Protein
Genes (7): RNF168, TRIP12, HUWE1, RFWD3, TRAIP, FANCL, BRCA1
